Source: Rummagene, which extracts columns of genes from supplementary tables. Genes are given as human symbols even where the study used another organism, and not in the table's order.

Genes (7): CA9, CHUK, IKBKB, IKBKG, NFKB1, NFKBIA, RELA
Column: 41598_2025_8060_MOESM1_ESM.xlsx-SupplementaryTableS2-TableS2_PCD-related_genes

Genes (135): ACTB, ACTG1, AIFM1, AKT1, AKT2, AKT3, APAF1, ATF4, ATM, BAD, BAK1, BAX, BBC3, BCL2, BCL2A1, BCL2L1, BCL2L11, BID, BIRC2, BIRC3, BIRC5, CAPN1, CAPN2, CASP10, CASP12, CASP2, CASP3, CASP6, CASP7, CASP8, CASP9, CFLAR, CHUK, CSF2RB, CTSB, CTSC, CTSD, CTSF, CTSH, CTSK, CTSL, CTSO, CTSS, CTSV, CTSW, CTSZ, CYCS, DAB2IP, DAXX, DDIT3, DFFA, DFFB, DIABLO, EIF2AK3, EIF2S1, ENDOG, ERN1, FADD, FAS, FASLG, FOS, GADD45A, GADD45B, GADD45G, GZMB, HRAS, HRK, HTRA2, IKBKB, IKBKG, IL3, IL3RA, ITPR1, ITPR2, ITPR3, JUN, KRAS, LMNB1, LMNB2, MAP2K1, MAP2K2, MAP3K14, MAP3K5, MAPK1, MAPK10, MAPK3, MAPK8, MAPK9, MCL1, NFKB1, NFKBIA, NGF, NRAS, NTRK1, PARP1, PARP2, PARP3, PARP4, PDPK1, PIDD1, PIK3CA, PIK3CB, PIK3CD, PIK3R1, PIK3R2, PIK3R3, PMAIP1, PRF1, PTPN13, RAF1, RELA, RIPK1, SEPTIN4, SPTA1, SPTAN1, TNF, TNFRSF10A, TNFRSF10B, TNFRSF1A, TNFSF10, TP53, TP53AIP1, TRADD, TRAF1, TRAF2, TUBA1A, TUBA1B, TUBA1C, TUBA3C, TUBA3D, TUBA3E, TUBA4A, TUBA8, TUBAL3, XIAP
Column: 41598_2025_8060_MOESM1_ESM.xlsx-SupplementaryTableS2-Unnamed_1

Genes (151): AMBRA1, ARL13B, ATG10, ATG101, ATG12, ATG13, ATG14, ATG16L1, ATG3, ATG4A, ATG4B, ATG4C, ATG4D, ATG5, ATG7, ATG9A, ATG9B, ATM, BECN1, CETN1, CFTR, CHMP2A, CHMP2B, CHMP3, CHMP4A, CHMP4B, CHMP4C, CHMP6, CHMP7, CSNK2A1, CSNK2A2, CSNK2B, DYNC1H1, DYNC1I1, DYNC1I2, DYNC1LI1, DYNC1LI2, DYNLL1, DYNLL2, EEF1A1, EPAS1, FUNDC1, GABARAP, GABARAPL1, GABARAPL2, GFAP, HBB, HDAC6, HSF1, HSP90AA1, HSP90AB1, HSPA8, IFT88, LAMP2, LAMTOR1, LAMTOR2, LAMTOR3, LAMTOR4, LAMTOR5, MAP1LC3A, MAP1LC3B, MAP1LC3C, MFN1, MFN2, MLST8, MTERF3, MTMR14, MTMR3, MTOR, MVB12A, MVB12B, NBR1, PARK7, PCNT, PEDS1-UBE2V1, PEX5, PGAM5, PIK3C3, PIK3R4, PINK1, PLIN2, PLIN3, PRKAA1, PRKAA2, PRKAB1, PRKAB2, PRKAG1, PRKAG2, PRKAG3, PRKN, RB1CC1, RHEB, RNF103-CHMP3, RPS27A, RPTOR, RRAGA, RRAGB, RRAGC, RRAGD, SF3B3, SLC38A9, SQSTM1, SRC, TOMM20, TOMM22, TOMM40, TOMM5, TOMM6, TOMM7, TOMM70, TSC1, TSC2, TSG101, TUBA1A, TUBA1B, TUBA1C, TUBA3C, TUBA3D, TUBA3E, TUBA4A, TUBA8, TUBAL3, TUBB1, TUBB2A, TUBB2B, TUBB3, TUBB4A, TUBB4B, TUBB6, TUBB8, UBA52, UBAP1, UBB, UBC, UBE2N, UBE2V1, ULK1, USP30, UVRAG, VCP, VDAC1, VIM, VPS28, VPS37A, VPS37B, VPS37C, VPS37D, WDR45, WDR45B, WIPI1, WIPI2
Column: 41598_2025_8060_MOESM1_ESM.xlsx-SupplementaryTableS2-Unnamed_2

Genes (14): ATP7A, ATP7B, CDKN2A, DLAT, DLD, FDX1, GCSH, GLS, LIAS, LIPT1, MTF1, PDHA1, PDHB, SLC31A1
Column: 41598_2025_8060_MOESM1_ESM.xlsx-SupplementaryTableS2-Unnamed_3

Genes (11): ATG5, ATG7, BECN1, CDC42, CDH1, CYBB, MYH14, RHOA, RNF146, RUBCN, UVRAG
Column: 41598_2025_8060_MOESM1_ESM.xlsx-SupplementaryTableS2-Unnamed_5

Genes (64): ACSL1, ACSL3, ACSL4, ACSL5, ACSL6, AIFM2, AKR1C1, AKR1C2, AKR1C3, ALOX15, ATG5, ATG7, BACH1, CBS, CHMP5, CHMP6, CISD1, COQ2, CP, CTH, CYBB, DPP4, FDFT1, FTH1, FTL, FTMT, GCH1, GCLC, GCLM, GPX4, GSS, HMGCR, HMOX1, HSPB1, IREB2, LPCAT3, MAP1LC3A, MAP1LC3B, MAP1LC3C, NCOA4, NOX1, NOX4, PCBP1, PCBP2, PHKG2, POR, PRNP, SAT1, SAT2, SLC11A2, SLC1A5, SLC38A1, SLC39A14, SLC39A8, SLC3A2, SLC40A1, SLC7A11, STEAP3, TF, TFRC, TP53, TXNRD1, VDAC2, VDAC3
Column: 41598_2025_8060_MOESM1_ESM.xlsx-SupplementaryTableS2-Unnamed_6

Genes (210): ABL1, ABL2, ACP2, AGFG1, AHR, AKT1, ANXA2, APOD, AQP2, ARL8B, ARSA, ATG13, ATG4A, ATG5, ATM, ATP13A2, BACE2, BAG3, BCL2L11, BECN1, C1QL3, C9orf72, CACYBP, CALCOCO2, CAPN1, CBL, CBLB, CBLL1, CD1D, CD274, CD36, CD86, CDK4, CDK6, CFLAR, CHEK1, CLCN7, CLDN5, CSNK1A1, CSNK1E, CTNND1, CTSB, CTSD, CTSK, CTSL, CTSV, CUL1, DACT1, DAPK1, DDR1, EGF, EGFR, EI24, FGFR2, FLT1, FOXO3, FYCO1, GAA, GABARAP, GABARAPL1, GABARAPL2, GABRA1, GBA1, GDF15, GPSM1, GSK3B, HCK, HDAC6, HERC4, HGS, HIF1A, HMGB1, HSP90AA1, HSP90AB1, HSPA5, HSPA8, IAPP, ICAM1, IFNGR1, IGF1R, IKBKB, IL1B, IL1R1, IL6, IL6ST, ILKAP, IRAK1, IRF3, ITGA5, JAK2, KCNB1, KDM7A, LAMP1, LAMP2, LAMTOR5, LGALS8, MAEL, MAP1LC3A, MAP1LC3B, MAP1LC3C, MAP3K7, MAPK14, MARCHF1, MCL1, MCOLN1, MCOLN2, MCOLN3, MID1, MITF, MKRN2, MREG, MSTN, MTOR, NCOA4, NEDD4, NLRP3, NLRP6, NOTCH3, NUMB, OFD1, PARK7, PARP1, PDCD1, PDE1C, PEBP1, PHLPP1, PKLR, PKM, PLEKHM1, PPARG, PPIA, PRKAA1, PROM1, PTGS2, PTPN11, RAB21, RAB5A, RAB7A, RB1CC1, RING1, RIPK1, RIPK3, RNF40, RNF41, ROBO3, ROR2, RPS27A, RPS6KA3, RPTOR, SBF2, SCFD1, SEC22B, SERPINB3, SHC1, SHFL, SIGLEC15, SIRT1, SLC1A5, SLC2A12, SMCR8, SMPD1, SQSTM1, SRC, STING1, STK11, STK4, STUB1, STX5, STX6, TAB2, TAB3, TFEB, TGFBR2, TIFAB, TMEM131L, TNF, TNK2, TP53, TRAF2, TRAF6, TRIM21, TRIM25, TRIM28, TRIM69, TSC1, TSC2, UBB, UBC, UBE2D1, UBE2D2, UBE2D3, UBE2E1, ULK1, ULK2, VAMP7, VAMP8, VCP, VHL, VPS11, VPS13C, VPS16, VPS18, VPS33A, VPS41, VPS4B, VTN, XIAP, XRCC5, YAP1, ZNF592
Column: 41598_2025_8060_MOESM1_ESM.xlsx-SupplementaryTableS2-Unnamed_7

Genes (146): AIFM1, ALOX15, ATP5IF1, BAX, BCL2, BID, BIRC2, BIRC3, CAMK2A, CAMK2B, CAMK2D, CAMK2G, CAPN1, CAPN2, CASP1, CASP8, CFLAR, CHMP1A, CHMP1B, CHMP2A, CHMP2B, CHMP3, CHMP4A, CHMP4B, CHMP4C, CHMP5, CHMP6, CHMP7, CYBB, CYLD, DNM1L, EIF2AK2, EIF5B, FADD, FAF1, FAS, FASLG, FTH1, FTL, GLUD1, GLUD2, GLUL, H2AB1, H2AB2, H2AB3, H2AC1, H2AC11, H2AC12, H2AC13, H2AC14, H2AC15, H2AC16, H2AC17, H2AC18, H2AC19, H2AC20, H2AC21, H2AC25, H2AC4, H2AC6, H2AC7, H2AC8, H2AJ, H2AX, H2AZ1, H2AZ2, HMGB1, HSP90AA1, HSP90AB1, IFNB1, IFNG, IFNGR1, IFNGR2, IL1A, IL1B, IL33, IRF9, JAK1, JAK2, JAK3, JMJD7-PLA2G4B, MACROH2A1, MACROH2A2, MAPK10, MAPK8, MAPK9, MLKL, NLRP3, PARP1, PGAM5, PLA2G4A, PLA2G4B, PLA2G4C, PLA2G4D, PLA2G4E, PLA2G4F, PPIA, PPID, PYCARD, PYGB, PYGL, PYGM, RBCK1, RIPK1, RIPK3, RNF103-CHMP3, RNF31, SHARPIN, SLC25A31, SLC25A4, SLC25A5, SLC25A6, SMPD1, SPATA2, SPATA2L, SQSTM1, STAT1, STAT2, STAT3, STAT4, STAT5A, STAT5B, STAT6, TICAM1, TICAM2, TLR3, TLR4, TNF, TNFAIP3, TNFRSF10A, TNFRSF10B, TNFRSF1A, TNFSF10, TRADD, TRAF2, TRAF5, TRPM7, TYK2, USP21, VDAC1, VDAC2, VDAC3, VPS4A, VPS4B, XIAP, ZBP1
Column: 41598_2025_8060_MOESM1_ESM.xlsx-SupplementaryTableS2-Unnamed_8

Genes (20): AIFM1, AIRE, CASP8, CHCHD4, CUL3, FADD, FLNC, IKBKE, KEAP1, OTUD1, PGAM4, PGAM5, RAD23B, RIPK1, RNF31, SHARPIN, TBK1, TMEM165, TNF, TNFRSF1A
Column: 41598_2025_8060_MOESM1_ESM.xlsx-SupplementaryTableS2-Unnamed_10

Genes (6): ADPRS, AIFM1, HSPA1A, MIF, OGG1, RNF146
Column: 41598_2025_8060_MOESM1_ESM.xlsx-SupplementaryTableS2-Unnamed_11

Genes (27): BAK1, BAX, CASP1, CASP3, CASP4, CASP5, CHMP2A, CHMP2B, CHMP3, CHMP4A, CHMP4B, CHMP4C, CHMP6, CHMP7, CYCS, ELANE, GSDMD, GSDME, GZMB, HMGB1, IL18, IL1A, IL1B, IRF1, IRF2, TP53, TP63
Column: 41598_2025_8060_MOESM1_ESM.xlsx-SupplementaryTableS2-Unnamed_12

Paper: PMC12234908
